Paper: PMC7471751
Gene lists read by software from the paper's tables and supplementary files (Rummagene). Names were converted to human gene symbols, whatever the organism studied; row order is not kept.

Column: ol-20-05-12011.nxml--Gene
Caption: relative. The sequences of the primers used in the RT-qPCR experiments are presented in **Table I**  Primers used in reverse transcription-quantitative PCRABCB1ABCC1ABCC2ABCC3ABCC5ABCC6ABCC10ABCC11ABCC12ABCG2GAPDH
Genes (11): ABCC2, ABCC11, ABCC6, ABCC3, ABCC1, ABCC12, ABCC5, ABCB1, GAPDH, ABCC10, ABCG2
